Gene lists read by software from the paper's tables and supplementary files (Rummagene). Names were converted to human gene symbols, whatever the organism studied; row order is not kept.

Genes (1177): KMT2C, RHPN2, PDIA5, STAT3, RILPL1, TTC39C, TRIM58, GCC2, ACACA, PAN3, MCM9, PPA2, FOCAD, TRIP12, KIF5B, CATSPERE, RAB2A, TPM4, NBAS, CFAP69, MCTP2, TMCC1, FARP1, AFG1L, DNAH5, MED23, UIMC1, PAK1IP1, PRKAR2A, FAF1, REPS1, KDM5A, SAE1, DENND1A, RAB36, CEP43, SIRT5, SNX27, EIF4G3, EMC2, LIMCH1, EMSY, GOLGA1, ZNF827, CAPRIN2, COPA, RASSF8, KDM5B, NCAPG, ZNF394, ATF6B, SNAP91, GABPB2, TOM1L1, DIP2C, NUDT9, CGN, CAPRIN1, LRBA, STRN3, KDM3B, KNTC1, RALY, DOCK7, TDG, RHBDD1, FTO, COL12A1, BLTP1, KPNA1, MTCH1, VPS11, KARS1, CYP51A1, DYNC2I1, GPR107, XPNPEP3, NPIPB7, PRKRIP1, ARHGEF12, PSEN1, NBEAL1, FDX1, SETD3, ZDBF2, SACS, EPB41, SMC5, FGGY, TM9SF1, SCAPER, EHBP1, RBM6, HSPH1, CCT6A, ANKRD36, CRKL, PNISR, CCDC138, GMIP, KLC1, PTK2, PRKG2, SPATA6, ESYT2, PTN, RANBP2, GABPB1, CD2AP, NOMO1, DPP8, CADM1, CFAP61, ZMYM4, CEP57, ZNF709, SAP130, DPY19L2, FADS2, OSBPL9, ANAPC1, ROCK1, CARNMT1, POTEG, STUB1, ADARB1, RSF1, DTNB, RAD52, MARK4, CLIP2, RPAP2, LDLRAD3, ITSN1, UNC80, EXOSC1, ACAP2, DYNC1LI1, KIF1B, ADPGK, HSPA4, TOGARAM1, ZFAND6, PDIA6, ASAP1, ZNF652, TEX14, PHTF2, DNMT1, TAOK3, GARIN1A, CTNND1, PTPRM, HABP4, NCOA2, CBLB, MYO9A, SPIDR, CBLL1, WDR27, USP42, PHTF1, VXN, PARD3, CREBBP, DHX8, KDM4B, CFDP1, PLCXD1, CKAP5, JCAD, SPAST, NEFH, GOLGA4, CDK5RAP1, VPS13D, TMOD3, ANKRD12, MIGA1, PLEKHM2, RNPS1, ABCC4, C2CD2, PHF14, ELL2, SEPTIN10, DNAJC7, ZNF215, ANKHD1, UMPS, BRD1, PPFIA1, MAN1A2, CCDC66, RNF111, WDR20, REPS2, RPRD1A, MAML3, LARP1B, ZRANB1, ATP9A, BRAF, PRR5-ARHGAP8, NRDC, PITPNM2, ZNF516, MTCH2, SLC35F5, ZDHHC20, ANTXR2, TSLIG1, SH3RF1, MCU, CCNG1, GTF2I, TMEM131, TIA1, NANS, MYO1E, AFDN, MAP2K4, SLC9A2, CRYM, RCAN3, IVD, SMC3, BAIAP2L1, R3HDM2, PSMC3, KCTD3, SOS2, PCCA, GRHL2, TTC3, WDR70, ASTN2, DCP2, SLC25A16, STRBP, PTPDC1, ADGRG2, PSMA3, ITGB2, RUFY3, NWD1, CAMTA1, RNF213, MUC13, SLC39A8, KLHL27, PPP6R2, SRCAP, ESRP2, CLN3, GK5, ARHGEF26, GRK3, PAPOLA, AKAP7, EFCAB14, UBN2, MAST4, PRB4, ASZ1, TAOK1, POP1, KMT2E, ARFGEF2, SMARCC2, RABGAP1, RPRD2, AKAP12, ZNF398, TMEM62, ARHGEF9, CKAP2, TUSC3, DYM, ZIM2, HIBADH, BET1L, C19orf44, TMLHE, YAF2, GIT2, PPP4R3B, DEK, TENM1, CDYL, ANKAR, NUP42, TEAD1, CCDC9, CARD8, ACP3, ATP6V1D, MDGA1, CDR2, TLE4, MSI2, KREMEN1, FAM193A, TUT7, SUCLG2, KDM1A, XRN1, DSN1, CHD8, DCUN1D5, UBC, NCAPD3, SRRM1, AKAP13, DOCK4, ARHGAP10, MYCBP2, ZFHX3, SETBP1, MIER1, TRIOBP, NDRG3, MAD1L1, REXO4, TNRC6C, PUM3, FDFT1, AOX1, FAM120A, LUC7L2, HLCS, PHC1, VPS51, ATXN10, SYTL1, TMPRSS2, RALGAPA1, ANKS1B, TBC1D8, NUP98, NASP, HGS, SRGAP2, SMARCC1, ELMOD2, DEAF1, PUM2, TESK2, LRRFIP2, MPND, WWP1, EED, ARMH3, ARFGEF3, MED13, CWC27, LARP4B, SNX19, CGNL1, ZNF410, CDYL2, SNX11, SPATA13, ZFR, EXO5, RRN3, DAP3, BNIP3, DAZL, SLCO5A1, RABGEF1, EML5, TCF25, MORC3, TEX2, DDX50, CSPP1, BTAF1, PARK7, RIC3, FAT1, ZNF43, ASXL2, PRRC2C, BPTF, CCDC146, SLC22A3, STAC3, BRD3, TSLIG3B, USP9Y, UBQLN1, SLC4A4, PPP1R13L, INTS10, CPLANE1, CTBP1, TMEM165, LRP6, TEX9, CEP350, SAFB, MCM3AP, PPP6R3, SCAF11, ZNF236, TUBGCP5, VRK3, SLC17A5, TAF4, IFT81, KANSL1, UBR5, CACNB4, ACACB, TRUB1, CCDC40, TMEM50A, LCN9, MRPS35, SCAF8, EPHX2, TRIM33, RPS6KC1, NFIB, RIPK1, DGKD, SLC30A4, WDR45B, AGGF1, PPP5C, RCC2, FRA10AC1, SPAG16, MTA3, SHKBP1, CHD6, CDK8, CHD1, IFT74, ANKRD44, HIKESHI, CFAP70, DCAF7, FBXO7, CLIP1, POLR2E, LARGE1, XPO1, STK24, BCAS3, KIAA2012, PHKB, ZCCHC2, FARSA, DLGAP1, HIF1A, REV1, ZNF480, ZNF766, ZBTB40, ANKRD17, POMT1, LMO7, USP7, PRUNE2, RUFY1, IP6K2, MGA, WDPCP, AMOTL1, SDK1, PDE3B, FAM13A, SFXN5, SIN3A, ZNF277, ZNF276, FOXP1, TTC7B, SGPL1, NUP155, GATAD2B, FOXO3, TBC1D1, PILRB, UBE2Q2, ZNF248, PTMA, SGTA, CCT2, PRRC2B, TRMT13, SPATS2L, FUNDC1, DARS1, CCSER2, CELF1, CAMSAP2, SEC23B, SRP72, SMARCA2, LIFR, ZNF880, GLS2, NFE2L2, MTDH, MLPH, NSD2, TERF2, ATF7IP, NEMF, PRDM5, NINL, EPHA5, MTCL1, C2CD5, PLCG2, ABHD2, METAP1, TNPO3, BABAM1, TUFT1, ATE1, ZZEF1, GFPT1, PDXK, WWC2, GRB10, DHX34, EIF3H, CABYR, FARS2, KHDRBS1, FBXO42, MEI1, MYO9B, RBM39, GNL2, NFIX, TOM1, TTBK2, KATNAL2, KDM4C, SP100, ZDHHC7, INPP5B, KHDC4, EIF3C, ZC3H18, CTC1, MCF2L2, KRT8, METTL3, TNRC18, SCMH1, HP1BP3, ZNF610, BIRC6, RASA2, ELK4, DDX52, COBLL1, USP1, FBL, ERCC6L2, L3MBTL4, USP48, YAP1, FAM117B, MAP7, CROT, UBP1, EPS15, ARID1A, AKAP10, NACA, SGCZ, GGA3, SIPA1L3, ABCC1, MRRF, MIB1, DHRS3, LARP4, RELL1, IQUB, PIWIL1, STXBP3, PIK3R3, KIAA1549, RERE, IFNLR1, CALD1, FAM13C, HNRNPC, ZNF737, SMAD4, RGPD8, FKBP5, ZCCHC17, ZDHHC5, MNT, TSGA10, LONRF2, HELZ, TET3, HECTD4, MPPED2, PHF8, DOP1B, UNKL, TNXB, RPS4Y1, PHF6, HELB, KDM5C, MTG1, LARP1, COL26A1, WWOX, PRPF3, HOMER2, FASTKD1, SLF2, SCAMP1, LRMDA, PRMT2, NEK1, IDE, DOCK1, BRAP, MFN2, USP33, TMC1, VASH2, SIPA1L2, MYO10, RNF138, MAPKAP1, SLC30A9, NR2F1, SEC24A, SLAIN2, NPHP4, EXOSC5, CHAF1A, KDM8, MYH10, ASH1L, CCZ1, DMXL1, HOOK3, KIAA0319L, FBXW4, NAV3, UBAP2, TADA2A, HEATR5A, TBCD, PCNT, DOCK3, PMFBP1, FKBP8, CREB3L2, POLK, RIMS1, ABR, PTPA, CAST, ABCF1, PATJ, KIAA0930, OGG1, SH3GLB1, MTHFD2L, CLASP2, GNG2, MID1, ACSM1, ST14, ARIH2, NAALADL2, NSMAF, MYSM1, CEP85, RUFY2, SYMPK, PHF11, KAT6B, ATP6V1E1, ZFAT, AFF4, PRKCE, RALBP1, SLC44A4, LCMT1, SHPRH, SOHLH2, USP31, ZC3H7B, MRTFB, ATP7A, WBP2NL, PACRGL, MON1B, PPP1R13B, IFT88, SGMS1, TCERG1L, BICD1, NDUFS1, PABPC1L, SLC43A1, NT5C2, VAPB, CBFA2T2, P3H2, TASP1, ZNF91, NUMA1, TRAPPC8, PDIA3, UBE4B, PRIM2, FN3KRP, ZCCHC7, ZNF426, IFT140, CCDC125, DDI2, RANBP17, HIPK2, CPEB3, TENT2, BCAS1, DNAJC2, PPM1B, SETD2, PACSIN2, AARS1, LRRC37B, SRGAP1, HERC5, FGD4, ZNF569, PTPN2, SDAD1, HLTF, ZNF292, PHF20, SRFBP1, ERBIN, CSDE1, WDR59, FAM13B, CHD3, KANK2, ACIN1, MBP, ERI3, NUCB1, FLVCR1, ACER2, ARMC8, LCORL, RREB1, GPHRB, TSPAN15, RMDN3, DISC1, IGF1R, PUM1, TRADD, GDPD1, ARSG, TRAPPC11, PCNP, USP5, BMP2K, ARID4A, CEP170, TDRD9, USO1, FARSB, CEP162, MCCC1, SLMAP, KIAA0232, DDX46, ALMS1, PDCL, LUC7L3, DST, SLC25A27, DROSHA, GOLPH3, IQCK, BCL7B, CADPS2, SMARCAL1, CDH4, GUCY1A1, NOS1AP, FAM169A, RPL3, STK39, SOCS7, RNF34, SLTM, NUP153, PIR, EIF4B, ABAT, CLEC16A, KRABD5, ATP8B1, SAFB2, PFDN2, MED13L, ZNF510, HMG20A, SHROOM2, SPECC1, ZMYM6, DNAJB12, PIH1D1, SCAP, CRY1, SPATS2, MLH3, ZNF382, ARFGAP3, ZNF587, ZDHHC3, MAPK1, TTC8, ELF1, TMC5, PRIMPOL, TP53BP1, SERINC5, C2, ZNF765, GNB1, EFCAB13, CEP295, ATP5F1C, DHTKD1, NUDT4, GSE1, WIPI1, IFT54, AKR1A1, BRWD1, NUP214, PWWP2A, ZC3H14, PHC3, PDCD4, PKP1, CDKAL1, GPI, ZC3HC1, SIMC1, LUC7L, UBXN4, CCDC34, PBRM1, KAT7, CUL3, SEPTIN6, PPP1CB, VGLL3, HUWE1, TRRAP, AMD1, SMARCD2, KTN1, PPFIBP1, PPP1R21, SETD5, SWAP70, CAMLG, COG4, CEP70, SFMBT2, ZNF608, NEK4, HECW1, TCEA1, PTGR1, BEND3, TRIO, GAPVD1, GNB2, AZIN1, MAML1, YME1L1, STX6, ELP2, DLG5, UBXN2A, THADA, NIPSNAP2, INPP4B, MEAK7, ZNF761, SMS, TIMMDC1, ITPKC, TYW1B, GPATCH8, CARMIL1, VTI1B, SMURF2, CD163L1, NDUFS4, CUL4A, PDCD6IP, TRPM8, DLAT, RAB11FIP1, EVI5, VMP1, VAPA, UTP14A, DDX3Y, PDE10A, LRCH1, ZNF680, FNBP1L, TFDP2, MYCL, VPS37A, SLC29A4, PDE8A, AP3S2, DDX21, WASHC5, ALG8, WDR1, GFM2, FAIM, CAPZA1, CAMSAP1, AATF, ZNF418, NFIA, ATRX, ITGB3BP, EIF3A, UBAP2L, STEAP2, UTRN, SMARCB1, SMAD2, ZC3H13, HAGH, LDLRAD4, ZNF432, ZNF207, CCDC134, GNL1, UQCRC2, RHOBTB3, ADCK1, L3MBTL3, FNBP1, FIP1L1, PDS5A, BBX, RARS1, RTF1, TFAP4, CCDC91, CUX1, KATNIP, CIRSR, RAB7A, TMTC2, CWC22, TLK1, GPHN, MARK1, IQGAP2, PPP1R1B, SEC62, ORC3, COBL, TPD52, MGRN1, FRAS1, FNIP1, NPRL3, RSBN1L, TMEM132D, CHD9, RNF41, COP1, ZNF562, ZNF532, PLXNA1, DCDC2, MFSD2A, DOCK5, DNAH8, SLC38A1, NCOR2, RAB11A, ADSL, TSEN2, TMEM138, BRD10, GTF2IRD2B, CNST, PHACTR4, CCDC180, RANBP9, ZNF142, TBC1D2B, EHMT1, FCSK, GCN1, PSD3, EEA1, MAGI1, TUBGCP4, WDR37, TBCE, HBG2, SUSD1, NCOR1, ATAD5, ZNF407, ANAPC7, ATP9B, GPATCH3, KPNB1, MVB12B, ARB2A, USP3, ST6GAL1, EIF5B, TRMT2B, CCT4, YPEL2, SCNM1, SRSF4, APC, LRCH3, FANCI, ZNF778, ZNFX1, HS2ST1, WDFY3, IFT46, RABEP1, XRCC5, RILPL2, FAM133B, LRRC36, INO80, PPP1R12B, FANCL, CDK5RAP2, SUN1, PHAX, MTUS1, CTDP1, HAT1, SCAF4, DNAH7, SETDB2, ZNF423, NEDD8, CDK19, PRKCA, UBE2D2, PHACTR2, CCDC126, PKP4, MAML2, DLGAP4, AFG3L2, MED29, CPSF6, BICDL1, CCZ1B, CDC73, SMN2, NBPF10, KIF13A, SLC45A4, MTCL2, HAUS6, WWTR1, HPS5, GARNL3, RNF168, BAZ1A, ETFA, SMARCA4, CHD2, ZNF577, TAB2, MARCHF7, HNRNPM, SEC63, CNOT1, HDGFL3, FAM114A2, LONP2, PPP2R5A, ARIH1, CCDC88A, GOLGA2, LZIC, SPG21, UBR2, TBC1D12, SANBR, OTULIN, ANKH, RDX, MPHOSPH9, KIAA1217, CTNNBIP1, JARID2, EXTL3, APBB2, RYK, ZNF79, IARS1, GRHPR, MRPL41, SCP2, CCNY, ITGB8, NVL, OPHN1, DHX16, ASCC2, UNC13B, ZNF346, BMPR1B, PLEKHA5, MYO6, CEP95, PGGT1B, CAVIN1, SATB1, ERC1, RHEB, SMARCD1, FRMD4A, PPP2R3A, TTLL5, ZNF85, PRUNE1, NEDD4L, SAR1A, CCNT2, ZNF674, TTLL12, HADHA, LPAR3, CCNJL, CCDC88C, CCDC7, CHPT1, EEF2, MTMR14, THSD4, DDX17, ST7L, SENP6
Column: Supplementary_Data.xlsx-down_groupP-2_vs_groupH-2-Unnamed_26
Caption: circRNAs were identified using EdgeR software (https://bioconductor.org/packages/release/bioc/html/edgeR.html, version3.16.5, Bioconductor) and the data were standardized (**Table SI**)  Differentially expressed circRNAs between OAZ and healthy control

Paper: PMC9475344
